Source: Rummagene, which extracts columns of genes from supplementary tables. Genes are given as human symbols even where the study used another organism, and not in the table's order.

Genes (130): ADPRHL1, AKR1C1, AKR1C2, AKR1C3, ANKRD24, ASF1B, ASPM, AURKA, AURKB, BIRC5, BST2, BUB1, C21orf58, CACNA1G, CCN2, CCNA2, CCNB1, CCNB2, CD24, CDC20, CDCA3, CDCA5, CDCA8, CDH3, CENPA, CENPE, CENPF, CES1, CIT, CITED4, COL1A2, COL9A2, CREB3L3, CRYAB, DCAF4L1, DHRS2, DLGAP5, DPPA4, E2F8, ESPL1, EVPL, FANCD2, FANCI, FOXM1, FOXRED2, GAL3ST1, GTSE1, GTSF1, H2AX, IFITM3, IL18, IQGAP3, KIF15, KIF18B, KIF20A, KIF2C, KIF4A, KIFC1, MAEL, MALL, MAPK15, MBD3L2, MBD3L3, MBD3L4, MBD3L5, MCAM, MCM10, MEGF6, MELTF, MKI67, MMP14, MSRB3, MUC15, MUC16, MYBL2, MYL9, NCAPH, NDC80, NEK2, NGFR, NR5A1, NUF2, NUSAP1, OLFM2, PAGE2, PAGE2B, PBK, PCDHB7, PHLDA3, PIF1, PIMREG, PLK1, PLOD1, PMEL, PRC1, PRKCG, RECQL4, RFPL4B, RRM2, S100A11, SERPINA3, SERPINE1, SKA1, SKA3, SOD3, SPEG, SSX1, SSX3, STC1, TACC3, TAGLN2, TEX19, TFPI2, TIE1, TK1, TOP2A, TPX2, TROAP, TSPY1, TSPY8, TTK, TUBA3D, TUBB4A, UBE2C, VCX, VCX3A, VCX3B, WDR62, ZNF208, ZWINT
Column: 40478_2025_2173_MOESM4_ESM.pdf-0-CDC25C_PTTG1

Genes (123): ACSS2, ADAM33, ADAMTS4, ALDH3A1, ALDOC, APOE, APOLD1, ARHGAP4, ASS1, ATP2A3, BCL6B, BNIP3, BNIP3L, C1QTNF4, CACNA1A, CACNA1E, CCN2, CD24, CD74, CDH4, CDK18, CHADL, CHI3L1, CHST6, CLEC11A, COL16A1, COL1A1, COL9A2, COTL1, CRABP2, CRIP1, CYBA, CYP4F12, DENND2A, DPEP1, DPM3, EMILIN1, ENC1, ENG, EPPK1, EPS8L2, FBLN2, FIBCD1, GDF15, GJA1, GRIN2C, HGFAC, HK2, HMGA1, HRC, IFI44L, IL13RA2, IRF7, ITGA10, KCP, KDELR3, LGALS3, LGALS3BP, LMNTD2, MAEL, MEOX1, MMP14, MMP17, MSLN, MT2A, MVD, MYO1B, NECTIN4, NEFM, NPW, NUPR1, NXT2, OPLAH, PAGE2B, PCDH20, PCDH7, PDE4C, PDK1, PFKFB4, PGF, PLAT, PLAU, PLEKHB1, PLEKHG5, PMEL, PPFIA4, PPP1R37, PROCR, PRRX2, PTPRF, PTPRN, PYGM, QPRT, RUBCNL, SCN1A, SCX, SELENBP1, SEMA3B, SFN, SLC15A3, SLC16A3, SLC2A1, SLC51A, SPARC, SPP1, SRC, SRGN, SSX1, ST8SIA4, SULF2, SUSD2, SYT1, TBXA2R, TCIRG1, TGFA, TIMP1, TKTL1, TNFRSF14, TRIO, VCX, VCX2, WDR54, ZNF300
Column: 40478_2025_2173_MOESM4_ESM.pdf-0-TPM2NPR1

Genes (9): APOE, BST2, CD74, ECM1, KRT8, NLRP1, PKD2L1, PLA2G4D, TCIRG1
Column: 40478_2025_2173_MOESM4_ESM.pdf-1-Status

Genes (78): ABCA4, ABCC2, ACTN3, ADAM33, ALOX15B, ALPG, ANO9, AP3B2, C1S, CCL26, CEBPD, COL9A2, COXFA4L2, CRIP1, CTAG2, CYBA, DENND2A, ELFN1, EPS8L2, EVPL, F10, FGF11, GADD45G, GAST, GRIN2D, H1-2, HBA1, HBA2, HIF3A, HYAL1, ICAM1, IFFO1, IFITM1, IFITM2, ITGAX, KCP, KHDC1L, LGALS3, MBD3L5, MROH2A, NECTIN4, NES, NPTX2, NR5A1, PARP10, PKD1L2, PNCK, PNP, PRAMEF15, PRAMEF4, PRAMEF5, PRAMEF6, PRAP1, PTPN6, RAB17, S100A1, SECTM1, SLC2A3, SLC34A2, SLC38A5, SP140L, SPMIP3, SSC5D, STING1, SYTL1, TAC3, TIE1, TMEM119, TNFAIP2, TRIM43, TRIM43B, TRIM47, TXNIP, UCP2, VAMP8, VCX3A, VCX3B, ZG16B
Column: 40478_2025_2173_MOESM4_ESM.pdf-2-GPX1

Genes (86): ADAM33, ALPP, ANO9, BASP1, BBS9, CDH15, CDKN1C, CHRND, COX6B2, CRIP1, CSPG4, CT45A1, CTSZ, DSP, EDN2, EHBP1L1, ELANE, ENTPD2, ESRP1, EVA1B, EVPL, FLNC, FOXJ1, FXYD5, GDF15, HBA1, IFFO1, IL32, IL34, KCP, KHDC1L, KLHL41, KRT17, KRT19, LDHA, LEUTX, LGALS3, MAGEC2, MALL, MMP14, MRC2, MUC4, MYF6, NID1, NLRP1, NMRK2, NOXA1, NPTX1, NR5A1, OLFML3, PAGE2B, PGF, PLEKHB1, PRAMEF12, PRAMEF15, PRAMEF5, PRAMEF6, PRAMEF8, PRKACG, PROCR, PYGM, RAB17, RBP1, RFPL4AL1, RFPL4B, RGL3, RHOD, RYR1, SERPING1, SFRP5, SPOCK2, SULT1A1, TAC3, TCIRG1, TGFA, TMEM88, TNFRSF14, TNNC2, TPRX1, TRIM48, TRIM49B, TRPM2, TSPO, UNC13D, ZNF296, ZSCAN4
Column: 40478_2025_2173_MOESM4_ESM.pdf-2-COL2A1

Genes (845): ABAT, ABCA2, ABCA7, ABCC9, ABCG1, ABR, ACSF2, ACSF3, ACTL10, ACTR6, ADGRG1, ADM5, ADORA2A, ADPRHL1, ADRA2A, AGAP1, AGAP3, AHNAK, AHRR, AKAP13, AKAP8, ALDH1A2, ALDH1A3, ALOX12, ALX1, ALX3, ALX4, AMDHD2, AMER2, AMIGO3, AMN, AMPD3, ANGPT2, ANK1, ANKRD11, ANKRD18A, ANKRD24, ANKRD33B, ANKRD53, ANKRD6, ANKRD63, ANO9, ANXA5, AP2A2, AP5B1, APBA2, APBB1, APBB2, APOB, AQP1, ARC, ARHGAP27, ARHGAP9, ARHGDIA, ARHGEF25, ARHGEF37, ARHGEF39, ARHGEF7, ARL4A, ATOH1, ATP8B1, ATXN7L1, AURKAIP1, B4GALT6, BAHCC1, BAIAP2, BARHL2, BARX1, BASP1, BCAR1, BCAT1, BCAT2, BCL2, BCL6B, BEST2, BHMT, BLK, BOC, BRF2, BRICD5, BTBD17, BTBD3, C12orf56, C12orf57, C14orf180, C15orf62, C16orf86, C17orf107, C1QL4, C1QTNF1, C1QTNF8, C21orf58, C2CD4C, CABLES1, CABP4, CACNA1E, CACNA2D1, CACNG6, CACUL1, CAMKK1, CAMSAP3, CARD9, CBFA2T3, CBS, CCBE1, CCDC17, CCDC177, CCDC180, CCDC185, CCDC85C, CCDC88B, CCR10, CCRL2, CD72, CDC50B, CDH15, CDHR5, CDK10, CDKN2A, CDX2, CELSR3, CEP131, CEP41, CFAP300, CGB7, CGB8, CHAD, CHD7, CHD9, CHFR, CHRM3, CHRNB4, CHRNE, CIDEA, CKMT2, CLDN10, CLDN19, CLDN3, CLEC14A, CLMP, CLU, CMIP, CNNM2, CNTNAP1, COCH, COL11A1, COL1A2, COL20A1, COL25A1, COL3A1, COL6A3, COLEC11, COQ8A, CORO2B, CPNE7, CPT1A, CPT1C, CRABP1, CRB3, CRIPTO, CRTAC1, CSMD1, CST4, CST5, CTNNA1, CXADR, CXCL16, CYFIP1, CYP11B2, CYP26A1, CYP26C1, CYP4V2, DBX2, DCAF8, DCHS2, DDR2, DDX49, DENND2B, DGKD, DHX34, DIP2C, DIRAS3, DLC1, DLEU7, DLX1, DLX2, DLX3, DLX5, DLX6, DMRT2, DMRTA2, DMTN, DNAAF5, DNAH10, DNAJA4, DNAJB6, DNAJC15, DNASE1L2, DNLZ, DOK1, DOK6, DOK7, DPM2, DPY19L3, DPYSL2, DSC3, DTX4, DUS1L, DUSP2, DUSP22, DUSP5, DYNC2I2, E2F8, ECRG4, EFCAB10, EFNA1, EFNA2, ELANE, ELAVL2, ELAVL4, ELN, ENKD1, ENPEP, EOMES, EPCAM, ERICH5, ESAM, ESR1, ESRP1, ESRP2, ESRRG, ESYT3, ETV7, EVX1, EXOC3L2, EYA4, EZR, F3, FAAH, FAAP20, FADS2, FAM107A, FAM131A, FAM162B, FAM167A, FAM170B, FAM178B, FAM181A, FAM89A, FBN2, FBXL16, FBXO41, FERD3L, FGF5, FJX1, FKBP11, FLI1, FLNC, FLVCR2, FOXA2, FOXB2, FOXD2, FOXF2, FOXG1, FOXH1, FOXI2, FOXL1, FOXL2, FOXL2NB, FRAT1, FREM1, FUT2, FUT4, FZD1, FZD10, FZD2, FZD5, FZD9, GABRB3, GAD2, GALNT17, GALR1, GAS6, GATA3, GATB, GBX2, GDF6, GDNF, GFAP, GIPC2, GJB2, GJB6, GLI2, GLTPD2, GNG3, GP5, GPER1, GPR148, GPR68, GREB1, GRIK4, GRM7, GSC, GSE1, GSX2, H1-1, H1-3, H2AC8, H2BC3, H2BC6, H2BC8, H3C11, H3C12, H3C3, H3C6, H4C13, H4C4, H4C6, HAND2, HCAR1, HCK, HHEX, HMOX2, HNF1B, HNF4A, HNRNPL, HOXA1, HOXA10, HOXA10-HOXA9, HOXA11, HOXA2, HOXA3, HOXA5, HOXA6, HOXA7, HOXA9, HOXB1, HOXB3, HOXB5, HOXB6, HOXC4, HOXC5, HOXC6, HOXD1, HOXD10, HOXD11, HOXD12, HOXD13, HOXD3, HOXD9, HPCAL1, HSD17B8, HSF4, HSPA2, HTR1A, HTR1B, HTRA4, ICAM5, IDUA, IER3, IFFO1, IFITM1, IFNL4, IGFBPL1, IGFL1, IL16, INPP5A, INPP5F, IQSEC1, IRX1, IRX2, IRX3, ISL2, ISYNA1, ITGB8, ITPRID1, ITPRIPL2, KATNIP, KAZN, KBTBD13, KCNA1, KCNA3, KCNH2, KCNIP3, KCNK4, KCNN2, KCNQ1, KCNQ2, KCNQ3, KCNV1, KCTD1, KIAA1217, KIAA1614, KIF12, KIRREL1, KL, KLHL2, KLHL29, KNDC1, KRT16, KRTAP10-10, KRTAP10-12, KRTAP10-4, L1TD1, LAYN, LBX1, LBX2, LCAT, LEF1, LEFTY2, LGALS3BP, LHX2, LHX6, LHX8, LILRA2, LILRB1, LILRB2, LIME1, LMF1, LMO3, LMO7, LMX1A, LOXL3, LRAT, LRATD1, LRBA, LRIG1, LRRC14B, LRRC34, LRRC4, LRRC55, LRRTM2, LSP1, LTBP4, LTK, MAFK, MAG, MAJIN, MAMSTR, MAP1B, MAP3K14, MAT2A, MB21D2, MCC, MCEMP1, MCF2L, MCOLN3, MCTP2, MDFI, MED16, MEGF11, MEIS1, METRN, MGARP, MKLN1, MKRN3, MLNR, MN1, MNMIP1, MOB2, MOCOS, MOGAT3, MRGPRG, MSRA, MT1G, MT1H, MTA3, MTMR7, MUC5B, MXRA8, MYF5, MYF6, MYOD1, MYT1L, NAAA, NANOG, NAV2, NBEA, NEFM, NELFA, NES, NETO1, NFAM1, NFE2L1, NFE2L3, NHLH2, NHSL1, NKX1-2, NKX2-3, NKX2-6, NKX2-8, NKX3-1, NKX3-2, NKX6-1, NKX6-2, NME6, NMRK2, NMU, NNAT, NOD2, NODAL, NOL4, NPAS2, NPM2, NR2E1, NR4A2, NR5A2, NRN1, NSMF, NT5C1A, NTN5, NXNL2, NXPH1, OLFM1, OLFML3, OLIG3, OR10H5, OSBPL5, OSR2, OTP, OTX1, OXTR, PACSIN1, PAX3, PAX6, PAX9, PCDH17, PCDH8, PCDHA1, PCDHA10, PCDHA11, PCDHA12, PCDHA13, PCDHA2, PCDHA3, PCDHA4, PCDHA5, PCDHA6, PCDHA7, PCDHA8, PCDHA9, PCDHAC1, PCDHAC2, PCDHB13, PCDHB14, PCDHB15, PCDHB16, PCDHB2, PCDHB3, PCDHB4, PCDHB5, PCDHB6, PCDHB7, PCDHB8, PCDHGA1, PCDHGA10, PCDHGA11, PCDHGA12, PCDHGA2, PCDHGA3, PCDHGA4, PCDHGA5, PCDHGA6, PCDHGA7, PCDHGA8, PCDHGA9, PCDHGB1, PCDHGB2, PCDHGB3, PCDHGB4, PCDHGB5, PCDHGB6, PCDHGB7, PCDHGC4, PCDHGC5, PCED1B, PCNT, PEPD, PER3, PEX19, PFKP, PGLYRP4, PHF19, PHOX2A, PHOX2B, PHYHD1, PIF1, PIGZ, PIK3R1, PIP5K1A, PITX1, PITX2, PIWIL4, PKN1, PKNOX2, PLA2G2D, PLCH2, PLD6, PLEC, PLEKHA2, PLEKHA6, PLEKHG5, PLK5, PMEPA1, PNMA2, PNMA8B, PNPLA7, POMC, POR, POU2F1, PPFIBP2, PPP1R3G, PPP2R2A, PRAC1, PRAC2, PRDM13, PRDM6, PRIMA1, PRKCZ, PRMT1, PROB1, PRPH, PRR15, PRR18, PRSS3, PSAPL1, PSRC1, PTCHD4, PTGDS, PTGER4, PTK2B, PTK6, PTTG1IP, PXYLP1, PYY, RAB11FIP3, RAB26, RADIL, RAET1L, RALGDS, RAMP1, RAPGEF1, RARRES1, RASA3, RASD1, RASL11B, RASL12, RAVER1, RAX, RBFOX3, RBM15B, RBM24, RBP4, REXO1, RGMA, RGS12, RGS3, RHBDL1, RHEB, RHOD, RHOH, RILP, RIPK4, RIPOR1, RIPOR3, RND3, RNF207, RNF223, RNF39, RPS13, RRAGD, RRBP1, RSPO2, RTN4R, RTP5, RUNX3, SACK1E, SARDH, SCT, SCUBE3, SEPTIN1, SEPTIN10, SEPTIN11, SEPTIN9, SERPINA10, SETD6, SH3TC1, SHANK2, SHISA2, SHISA3, SHISA6, SHOX2, SIGLEC16, SIM2, SIX2, SKOR1, SKOR2, SLC10A4, SLC12A8, SLC19A1, SLC1A2, SLC1A4, SLC1A7, SLC25A25, SLC2A4RG, SLC38A1, SLC38A10, SLC40A1, SLC43A3, SLC6A12, SLC6A15, SLC6A18, SLC6A19, SLC6A4, SLC6A9, SLFN12, SLFN12L, SLFN13, SLIT1, SLIT2, SMTNL2, SNAPC2, SNED1, SORBS2, SOWAHC, SOX11, SOX17, SOX6, SOX7, SP6, SP8, SPAG6, SPDYA, SPOCD1, SPOCK2, SPON2, SPTBN1, SRL, SRMS, SSBP2, SSTR1, SSTR5, ST6GAL1, STK3, STK32C, SUN3, SYNJ2, SYNPO, SYT10, SYT8, TACC2, TAGLN3, TAL1, TAPBPL, TBC1D16, TBC1D24, TBL3, TBR1, TBX18, TBX20, TBX3, TBX5, TCF4, TCF7L2, TEKT2, TENT5A, TFAP2A, TFAP2C, TFAP2E, TGFB3, THBS1, THBS2, TJP3, TLX1, TLX2, TMEM106A, TMEM167B, TMEM184A, TMEM190, TMEM200B, TNFRSF10A, TNFSF11, TNK2, TOLLIP, TOX, TP73, TPBG, TPCN1, TPPP, TPPP3, TRADD, TRAPPC14, TRAPPC5, TRHDE, TRIL, TRIM17, TRIM24, TRIM58, TRIM61, TRIM65, TRIM71, TRPC6, TRPM2, TSPEAR, TTC34, TTLL10, UBXN1, UCP1, UGT1A6, ULBP2, VMO1, VPS28, VWCE, WDR24, WNK4, WNT10A, WNT11, WNT2B, WNT5B, WSCD2, WT1, XKR4, XXYLT1, YBX2, YPEL3, ZBTB18, ZC2HC1C, ZC3H12C, ZC3HAV1, ZCCHC14, ZFAND2A, ZFPM2, ZIC4, ZMIZ1, ZMYND15, ZNF208, ZNF22, ZNF587, ZNF587B, ZNF608, ZNF649, ZNF77, ZNF785, ZNF846, ZSCAN10
Column: 40478_2025_2173_MOESM9_ESM.xlsx-Supplementary_Table_3a-Supplementary_Table_3A_List_of_Top_1000_Genes_with_the_Highest_Stochasticity_by_JSD_in_the_ATRT-MYC_Subtype

Genes (836): ABAT, ABCG1, ABHD17A, ABR, ACKR3, ACSF2, ACSS3, ACTA1, ADAMTS5, ADAMTSL2, ADCY1, ADCY4, ADGRA2, ADGRG1, ADM2, ADORA2A, ADPRHL1, ADRA1A, ADRB1, ADRB3, AEBP1, AGAP3, AKAP8, AKT2, ALDH1A3, ALDH1L1, ALOX12, ALX1, ALX3, ALX4, AMER2, AMIGO3, AMN, AMOTL1, ANGPTL2, ANK1, ANKRD11, ANKRD27, ANKRD33B, ANKRD63, APBA2, APBB1, APCDD1L, AQP1, AQP3, AQP5, AQR, ARHGAP33, ARHGAP45, ARHGAP9, ASCL1, ASCL2, ASPDH, ATOH1, ATP2B2, ATXN7L1, AXIN2, B3GALT5, B3GNT9, BAIAP2, BAK1, BARHL2, BARX1, BCAR1, BCAT1, BCL6B, BDNF, BHLHE23, BIN1, BMP8A, BNC1, BOC, BOLL, BRD9, BRF2, BSCL2, BSG, BTBD17, C14orf180, C15orf62, C16orf86, C17orf107, C17orf67, C19orf33, C1QL3, C1QL4, C1orf94, CACTIN, CAMKK1, CAMSAP3, CARD9, CASR, CATSPERZ, CAVIN3, CCDC166, CCDC88B, CD14, CD68, CDH3, CDH8, CDHR1, CDK2AP1, CDX2, CELF2, CELSR3, CERKL, CHAD, CHAT, CHD7, CHRND, CHTOP, CIART, CIDEA, CKM, CLDN10, CLDN3, CLDN6, CLDN7, CLDN9, CLEC14A, CLU, CNIH3, CNPY1, CNTN2, CNTN4, COBL, COL11A1, COL12A1, COL18A1, COL24A1, COLEC11, CORO2B, CORT, CPEB1, CPNE7, CPT1A, CRABP1, CRB2, CRIP2, CRIPTO, CRYBA2, CSDC2, CSMD1, CSMD2, CTDSP1, CXCL12, CXCL16, CYP24A1, CYP26A1, CYP26B1, CYP2D6, CYTH1, DBX2, DCHS2, DCTN5, DDR1, DENND2A, DENND2B, DGCR6, DGKE, DGKG, DHX34, DIP2C, DLK1, DLX1, DLX5, DLX6, DMKN, DMRT1, DMRT2, DMRT3, DMRTA2, DMTN, DNAAF5, DNAJC15, DNLZ, DOK1, DPP10, DRAXIN, DRGX, DSCAML1, DUOX2, DUOXA2, EBF1, ECEL1, EFNA1, EGFLAM, EHBP1L1, EIF3G, ELAVL2, ELAVL4, ELN, EML2, EN1, ENKD1, EOMES, EP400, EPAS1, EPC1, EPHA7, EPHX3, ESAM, ESPN, ESR1, ESRP1, ESRP2, ESRRG, ESYT3, EVA1B, EVA1C, EXOC3L2, EZR, F2RL3, FAAH, FAAP20, FADS2, FAM131A, FAM13A, FAM162B, FAM163A, FAM181A, FAM20A, FBN2, FBXL16, FBXW5, FEM1A, FERD3L, FERMT3, FEZF1, FFAR4, FGF19, FGF20, FGF4, FGF8, FIZ1, FKBPL, FLI1, FOXB2, FOXE1, FOXF1, FOXF2, FOXI2, FOXJ1, FUT1, FZD10, FZD2, FZD7, GABRB1, GAD2, GADD45G, GAK, GAL, GALNT3, GALNT9, GALR3, GATA6, GATB, GCM2, GCNT2, GDF6, GFAP, GFI1, GHSR, GJB2, GJB6, GLB1L3, GLI2, GLUL, GNG3, GNG4, GPER1, GPNMB, GPR135, GPR157, GPR25, GPR6, GPRC5B, GRAMD1B, GREB1, GREB1L, GRIA2, GRIK3, GRP, GSC, GSC2, GSE1, GSN, GSX2, GTPBP3, GUCY2D, H1-1, H3C11, H3C6, H4C13, HAND2, HCK, HES2, HEY2, HHEX, HLX, HMOX2, HMX1, HMX2, HNF1B, HNF4G, HOXA10, HOXA10-HOXA9, HOXA11, HOXA13, HOXA7, HOXA9, HOXB1, HOXB2, HOXB3, HOXB4, HOXB5, HOXB6, HOXB9, HOXC10, HOXC11, HOXC12, HOXC4, HOXC5, HOXD1, HOXD10, HOXD11, HOXD12, HOXD13, HOXD3, HOXD4, HOXD9, HPDL, HPSE2, HR, HSF4, HTR1A, IFFO1, IFIT1, IGFBPL1, IL11RA, IL17REL, INKA2, INSRR, IQSEC1, IRS1, IRX4, ISL1, ISL2, ISLR2, ISYNA1, JMJD8, KALRN, KAT2A, KATNIP, KCNA3, KCNA4, KCNA7, KCNG3, KCNH2, KCNH3, KCNIP3, KCNJ10, KCNJ8, KCNK17, KCNN3, KCNQ5, KCP, KCTD1, KIAA1614, KIF12, KIRREL1, KL, KLHL35, KRT19, KRTAP10-10, KRTAP10-12, L1TD1, LARGE2, LAYN, LBX1, LBX2, LCN8, LDLRAD4, LEFTY2, LHX5, LHX6, LHX8, LHX9, LINGO2, LIPE, LLGL2, LMF1, LMO3, LMX1A, LMX1B, LOXL3, LPAR2, LRBA, LRFN5, LRIG1, LRRC10B, LRRC38, LRRC4, LRRC71, LRRTM1, LRTM2, LSP1, LTBP2, LTBP4, LTK, MAB21L2, MAD2L2, MAFB, MAMSTR, MAP3K21, MAP3K8, MAST1, MATN4, MCF2L, MCHR1, MCOLN3, MCTP2, MDFI, MED16, MEIS1, MFAP4, MFSD6L, MGARP, MKNK2, MLNR, MLPH, MLXIPL, MMP2, MN1, MNX1, MOB2, MOCOS, MPDU1, MPPED1, MSC, MSX2, MT1G, MT1H, MT3, MTA3, MTARC2, MTCL3, MTMR7, MXRA8, MYL9, MYOD1, MYT1, NAGS, NAT16, NAV2, NBEA, NCMAP, NDNF, NDRG4, NECTIN3, NES, NEU4, NEUROD1, NEUROG1, NFAM1, NFATC1, NFE2L1, NFE2L3, NGEF, NHSL1, NIBAN2, NIFK, NKAIN4, NKX2-1, NKX2-2, NKX2-3, NKX2-5, NKX2-6, NKX2-8, NKX3-2, NKX6-1, NKX6-2, NMU, NNAT, NODAL, NOL3, NOL4, NOTO, NOTUM, NOVA1, NPM2, NR2E1, NR4A2, NR5A1, NR5A2, NSD1, NTRK1, NXN, OLIG2, OLIG3, ONECUT1, OSR1, OTOP1, OTP, OTX2, P2RY14, PACSIN1, PADI2, PALB2, PANK4, PAX1, PAX3, PAX6, PAX8, PAX9, PCBP3, PCDH20, PCDH7, PCDHA1, PCDHA10, PCDHA12, PCDHA13, PCDHA3, PCDHA6, PCDHA7, PCDHA9, PCDHB15, PCDHB16, PCDHB3, PCDHB4, PCDHB6, PCDHB7, PCDHGA10, PCDHGA11, PCDHGA2, PCDHGA3, PCDHGA5, PCDHGA6, PCDHGA7, PCDHGA8, PCDHGB2, PCDHGB3, PCDHGB4, PCDHGB5, PCDHGB6, PCDHGC3, PCDHGC4, PCSK6, PCSK9, PDCD6, PDE10A, PDE4D, PDE9A, PDLIM7, PDX1, PEAR1, PEPD, PHACTR3, PHOX2B, PIEZO2, PIF1, PIGZ, PIM3, PIP5K1A, PIP5KL1, PITX1, PITX2, PLA2G6, PLAGL1, PLAT, PLD6, PLEC, PLEKHA6, PLEKHG5, PLIN2, PLK5, PLTP, PMAIP1, PNKP, PNMA8B, PNPLA5, PNPLA7, POLH, POLR2L, POR, POU3F3, POU4F2, PPP1R16B, PPP1R1B, PPP2R1B, PPP2R3C, PRDM12, PRDM13, PRDM14, PRDM6, PRDM8, PRDX2, PRKCZ, PRLHR, PRMT1, PROB1, PRORP, PRR18, PRSS3, PRSS36, PRXL2A, PSD, PSPN, PTF1A, PTGDS, PTGER1, PTMA, PTP4A2, PTPRN2, PYDC1, PYY, RAB6B, RADIL, RAE1, RAET1L, RALYL, RAMP1, RAPGEF1, RARRES2, RASA3, RASD1, RASGEF1C, RASL10A, RASSF10, RAX, RBM38, RBM39, RCN1, REC8, REXO1, RFX4, RGCC, RGL3, RGS12, RGS14, RGS3, RGS9BP, RHOD, RIN1, RIPK4, RNF112, RNF167, RNF207, RNF39, RNF44, RNH1, RPP25, RPS11, RPS24, RPS7, RRBP1, RSPO2, RTKN, RTP5, RUNX2, RUNX3, RXFP3, S100A13, SACS, SATB2, SCGB3A1, SCUBE3, SDK1, SEMA4C, SEMA6C, SEPTIN10, SEPTIN9, SERPINB13, SERPINH1, SFN, SH3TC1, SHANK2, SHC3, SHE, SHH, SHISA3, SIM1, SIX2, SIX6, SKAP2, SKOR1, SKOR2, SLC10A4, SLC12A8, SLC13A5, SLC16A11, SLC16A5, SLC17A7, SLC18A3, SLC19A1, SLC1A2, SLC25A25, SLC2A5, SLC30A2, SLC5A5, SLC6A15, SLC6A4, SLC6A5, SLC6A9, SLC9A3, SLFN12L, SLFN13, SLIT1, SLIT2, SLIT3, SLITRK3, SMAD3, SMC5, SMOC2, SNAI1, SNAPC2, SORBS2, SORBS3, SOWAHA, SOWAHC, SOX14, SOX7, SP5, SP6, SP9, SPINT1, SPNS2, SPOCK2, SPON1, SPON2, SSTR5, ST8SIA2, STING1, SV2C, SVOPL, SYNJ2, SYT15, TAC1, TACC2, TACSTD2, TAFA4, TAGLN3, TAL1, TAS1R3, TBC1D16, TBC1D24, TBC1D5, TBX1, TBX15, TBX18, TBX2, TBX20, TBX4, TBX5, TBXT, TCF7, TENM3, TENT5B, TFAP2A, TFAP2B, THTPA, TLX1, TLX2, TLX3, TM9SF2, TMEM200C, TMPRSS2, TNK2, TNS2, TOX, TP73, TPCN1, TPM4, TPPP3, TRADD, TRHDE, TRIP13, TRIP6, TSLP, TSPEAR, TSSK6, TTC34, TTLL10, TTYH1, TUBA1C, TUBB2B, TWIST1, TWIST2, TXNIP, UAP1L1, UBC, UBXN1, UCP1, UCP2, UGT8, ULBP2, UTP4, VAX1, VAX2, VENTX, VGLL4, VPS9D1, VSX2, VWA1, WDR24, WDR86, WDR97, WFIKKN2, WHRN, WNK4, WNT1, WNT10A, WNT10B, WNT3, WNT5A, WNT5B, WNT6, WSCD1, WT1, XAF1, XPO5, ZBTB18, ZC3H12C, ZFHX4, ZFP36, ZFP42, ZIC4, ZIC5, ZKSCAN5, ZMIZ1, ZMYND15, ZNF217, ZNF414, ZNF438, ZNF581, ZSCAN10
Column: 40478_2025_2173_MOESM9_ESM.xlsx-Supplementary_Table_3a-Unnamed_1

Genes (832): ABCA2, ABCB6, ABCC9, ABHD17A, ABO, ABR, ACSF3, ACSS1, ACTA1, ACTL10, ADAM33, ADAMTS20, ADAMTS5, ADAMTSL2, ADARB1, ADCY4, ADCY8, ADGRG1, ADM5, ADORA2A, ADPRHL1, ADRB1, AGAP3, AJM1, AKAP13, AKAP8, AKT2, ALDH1A3, ALOX12, ALOX15B, ALX1, ALX3, ALX4, AMDHD2, AMER2, AMIGO3, AMN, AMPD3, ANGPTL2, ANHX, ANK1, ANKLE1, ANKRD11, ANKRD33B, ANKRD53, ANKRD6, ANO9, APBA2, APBB1, APBB2, APCDD1L, APOB, AQP1, ARHGDIA, ARHGEF1, ARHGEF26, ARHGEF37, ARHGEF39, ARHGEF7, ARL4A, ART5, ATOH1, ATP2B2, ATP8B1, B3GALT4, B3GALT5, B4GAT1, BAHCC1, BAIAP2, BARX1, BASP1, BCAR1, BCAT1, BCL2L11, BCL6B, BEAN1, BHLHE23, BIN1, BOC, BOLL, BRF1, BRICD5, BSG, BST2, BTBD17, BTBD3, BTBD6, C10orf67, C12orf56, C12orf57, C14orf180, C16orf86, C17orf107, C1QL4, C1QTNF1, C21orf58, C2CD4D, CACNA1B, CADM3, CATSPERQ, CATSPERZ, CAVIN3, CBLN4, CCDC166, CCDC180, CCNI2, CD248, CD59, CD68, CD72, CD8B, CDC50B, CDH3, CDHR5, CDK10, CDK2AP1, CDKN2A, CDX1, CDX2, CELF4, CELSR3, CENPM, CFAP184, CGB7, CGB8, CHAT, CHD7, CHRNA4, CHRNB1, CHRNB4, CHRNE, CILP2, CKMT2, CLDN10, CLDN15, CLDN3, CLDN7, CLEC11A, CLEC4G, CLU, CLXN, CNTN2, CNTN4, COASY, COL12A1, COL6A3, COLEC11, COQ8A, CPEB1, CPNE7, CPT1A, CRIP2, CRIPTO, CRYBA2, CSMD1, CTDSP1, CTNNA1, CTNND2, CXCL12, CXCL14, CYP26B1, CYP26C1, DBN1, DBX2, DCHS2, DDAH2, DEFB1, DEMA1, DENND1C, DENND2B, DGKD, DIP2C, DLC1, DLG4, DLX4, DLX5, DLX6, DMKN, DMPK, DMRT2, DMRT3, DNAAF3, DNAAF5, DNAJA4, DNAJB6, DNLZ, DNMT3A, DOK7, DPY19L3, DRD4, DSC3, DSCAML1, DUOX1, DUOX2, DUOXA1, DUOXA2, DUS1L, DUSP10, DUSP4, DUSP5, EBF1, ECRG4, EFS, EGFL7, EGFLAM, EGR3, ELAVL2, ELAVL3, ELAVL4, ELN, ENKD1, EOMES, EP400, EPHA4, ERVMER34-1, ESAM, ESR1, ESRP1, ESRP2, ESRRG, ESYT3, EVA1B, EXOC3L2, EZR, FAAH, FAAP20, FAM131B, FAM162B, FAM163A, FAM181A, FASTK, FAT4, FBXL16, FBXL8, FCGRT, FERD3L, FEV, FEZ1, FEZF1, FGF18, FIZ1, FKBP11, FLI1, FLNC, FLRT2, FOXA1, FOXA2, FOXB2, FOXC2, FOXD4, FOXF2, FOXG1, FOXI2, FOXL1, FSCN2, FUT4, FZD1, FZD10, FZD5, FZD7, GABRB2, GAD2, GAL, GALNT9, GALR1, GAREM2, GATA3, GATA6, GATB, GDF6, GDNF, GDPD3, GFAP, GHSR, GIPC2, GLI2, GLTPD2, GNAO1, GOLGA7B, GP5, GPER1, GPR135, GPR25, GPR6, GPSM1, GPX1, GRAMD1B, GREM1, GRIK1, GRIK2, GRIK4, GRM6, GRM7, GSAP, GSE1, GSN, GSX2, GUCY2D, H1-1, H2AC16, H2BC6, H3C11, H4C13, HAND2, HCK, HDAC10, HELZ2, HES2, HES3, HES5, HHEX, HHIP, HLF, HNF1B, HNRNPF, HNRNPL, HOOK1, HOXA1, HOXA10, HOXA10-HOXA9, HOXA13, HOXA2, HOXA4, HOXA5, HOXA6, HOXA7, HOXA9, HOXB1, HOXB13, HOXB2, HOXB3, HOXB5, HOXB6, HOXC12, HOXC5, HOXD1, HOXD10, HOXD11, HOXD12, HOXD13, HOXD3, HOXD4, HOXD9, HPDL, HPN, HPSE2, HRAS, HS3ST1, HSF4, HSPA2, HTR1A, ICAM5, IFITM1, IFNL4, IGDCC4, IGFBP7, IHO1, IL17REL, INPP5F, IQSEC1, IRF6, IRX1, IRX2, IRX3, ISG15, ISLR2, ISYNA1, ITGA4, ITPRIPL2, JMJD8, JPH4, KANK3, KATNIP, KAZN, KBTBD13, KCNA1, KCNA3, KCNA4, KCNC1, KCNH2, KCNIP3, KCTD1, KIAA1217, KIAA1614, KIRREL1, KL, KRT19, KRT7, KRTAP10-10, KRTAP10-12, KRTAP10-2, KRTAP10-4, KRTAP10-5, KRTAP10-6, KRTAP10-9, L1TD1, L3MBTL4, LAG3, LAMP5, LAYN, LBX2, LDLRAD4, LENG9, LHX6, LHX8, LIMD2, LIPE, LLGL2, LMF1, LMO3, LMTK1, LMX1A, LRAT, LRATD1, LRCOL1, LRIG1, LRRC10B, LRRC14B, LRRC34, LRRC38, LRRC3B, LRRC56, LRRTM2, LRTM2, LSP1, LTBP1, LTK, LVRN, LYPD3, MAEA, MAFB, MAFG, MAMSTR, MAP1B, MAP2K2, MAP7D1, MAPK11, MCCD1, MCTP2, MDFI, MED16, MEGF10, MEGF8, MEIS1, MFSD6L, MKNK2, MLC1, MLLT6, MLNR, MMP2, MN1, MNX1, MOB2, MOCOS, MRC2, MRGPRF, MROH6, MSX2, MT1G, MT1H, MT3, MTCL3, MYBPC2, MYO15B, MYO3A, NAAA, NAGS, NAV2, NBEA, NCAM2, NDRG2, NECTIN3, NEFM, NETO1, NEU4, NEUROG1, NFASC, NFIX, NGEF, NHSL1, NKAIN4, NKX2-3, NKX2-5, NKX2-6, NKX2-8, NKX6-1, NNAT, NOC2L, NOD2, NODAL, NOL4, NOTO, NPAS2, NR2E1, NR5A1, NR5A2, NRN1, NTM, NTN1, OLIG3, ONECUT2, OSBPL9, OXTR, P2RY11, P4HTM, PAX1, PAX3, PAX6, PAX9, PCBP3, PCDH17, PCDH8, PCDHA1, PCDHA10, PCDHA12, PCDHA13, PCDHA2, PCDHA3, PCDHA5, PCDHA7, PCDHA8, PCDHA9, PCDHAC1, PCDHAC2, PCDHB1, PCDHB10, PCDHB12, PCDHB13, PCDHB15, PCDHB16, PCDHB2, PCDHB3, PCDHB5, PCDHB6, PCDHB7, PCDHB8, PCDHGA1, PCDHGA10, PCDHGA11, PCDHGA12, PCDHGA2, PCDHGA3, PCDHGA4, PCDHGA5, PCDHGA6, PCDHGA7, PCDHGA8, PCDHGA9, PCDHGB1, PCDHGB2, PCDHGB3, PCDHGB4, PCDHGB5, PCDHGB6, PCDHGB7, PCDHGC3, PCDHGC4, PCDHGC5, PCNT, PCSK9, PDLIM7, PDPN, PEAR1, PENK, PEPD, PER1, PFN3, PGAM2, PHF19, PHOX2A, PHOX2B, PHRF1, PIEZO2, PIGZ, PIH1D1, PIK3R1, PIP5KL1, PITX2, PIWIL4, PLA2G6, PLEKHA2, PLEKHA6, PLEKHG5, PNMA8B, PNPLA2, PNPLA7, POU3F3, POU4F2, PPM1N, PPP1R3G, PPP2R1B, PRAC1, PRAC2, PRDM12, PRDM6, PRDM8, PRKCA, PRKCZ, PRMT1, PROB1, PRPF40B, PRPH, PRSS36, PSPN, PSRC1, PTGER1, PTGER3, PTGER4, PTGR3, PTPN3, PTPRN2, PTTG1IP, PXYLP1, PYY, RAB11FIP3, RADIL, RAET1L, RALGDS, RALYL, RAPGEF1, RARRES1, RARRES2, RASA3, RASD1, RASGEF1C, RASL12, RAVER1, RAX, RBM46, RCN3, REC8, REXO1, RGMA, RGS12, RGS3, RHEB, RHOD, RIMBP2, RIPOR1, RNF112, RNF207, RNF225, RNF39, RPS15, RPS7, RRBP1, RTL6, RTN2, RTP5, S100A10, SACK1F, SALL1, SARDH, SATB2, SAXO6, SBNO2, SCAND3, SCGB3A1, SCT, SDK1, SEC14L4, SEMA4C, SEPTIN10, SEPTIN9, SETD6, SFMBT2, SFRP1, SH3TC1, SHH, SHISA2, SIRT7, SIX2, SIX3, SIX6, SKOR1, SKOR2, SLC10A4, SLC12A8, SLC13A5, SLC16A11, SLC16A8, SLC17A7, SLC18A3, SLC19A1, SLC1A7, SLC27A6, SLC2A2, SLC38A1, SLC39A4, SLC43A3, SLC5A5, SLC6A15, SLC6A4, SLC6A9, SLC7A10, SLFN11, SLFN12L, SLFN13, SLIT1, SLIT2, SLIT3, SLITRK3, SORBS2, SOWAHA, SOWAHC, SOX1, SOX11, SOX17, SOX6, SOX7, SP5, SP8, SPAAR, SPAG6, SPHKAP, SPMAP1, SPNS2, SPON2, SPTBN1, ST14, ST8SIA5, SUN1, SV2C, SYNJ2, TACC2, TACSTD2, TAGLN3, TAL1, TBC1D16, TBC1D24, TBX1, TBX15, TBX18, TBX20, TBX3, TBX4, TBX5, TCAF1, TCF4, TCF7, TECR, TENM3, TENT5A, TERT, TFAP2A, TFAP2B, TFAP2E, THTPA, TIGD3, TLX1, TLX2, TMC4, TMEM121B, TMEM176A, TMEM176B, TMEM37, TMT1A, TNFRSF10A, TNIK, TNK2, TOLLIP, TOR4A, TOX, TOX2, TP73, TPCN1, TPPP3, TRABD, TRADD, TRAPPC14, TRHDE, TRIL, TRIM41, TRIM65, TRIM67, TRPM2, TSPAN32, TSPAN4, TSPEAR, TTC34, TTYH1, TUBG2, TWIST1, TWIST2, UAP1L1, UBB, UCP1, UGT8, ULBP2, UTS2R, VANGL2, VARS1, VMO1, VPS35L, VSIG2, WDR90, WDR97, WNK4, WNT1, WNT10A, WNT10B, WNT3, WNT6, WNT7B, WSCD1, WT1, XXYLT1, YPEL3, ZAP70, ZAR1, ZBTB18, ZC2HC1C, ZC3H12C, ZCCHC24, ZFP36L2, ZFP42, ZFYVE28, ZIC1, ZIC4, ZMIZ1, ZNF208, ZNF217, ZNF22, ZNF302, ZNF532, ZNF560, ZNF580, ZNF581, ZNF587, ZNF587B, ZNF649, ZYX
Column: 40478_2025_2173_MOESM9_ESM.xlsx-Supplementary_Table_3a-Unnamed_2

Genes (848): ABAT, ABCC9, ABCG1, ABO, ABR, ACSF3, ACSS1, ACTA1, ACTL10, ACTR6, ADAM33, ADAMTS13, ADAMTS15, ADAMTS5, ADCY4, ADCY8, ADGRG1, ADORA2A, ADPRHL1, ADRA1A, ADRB1, AGAP3, AIRE, AJM1, AKAP8, AKT2, ALDH1A3, ALOX12, ALX1, ALX3, ALX4, AMER2, AMH, AMIGO3, AMN, ANHX, ANK1, ANKRD11, ANKRD6, ANKRD63, ANO9, AP3M2, APBA2, APBB1, APBB2, APC2, AQP1, ARC, ARHGAP8, ARHGEF7, ARL9, ARRDC2, ARSI, ASCL1, ASPDH, ASPG, ASPNAT, ATOH1, ATXN7L1, ATXN7L3, BAHCC1, BAIAP2, BANP, BARHL1, BARX1, BAZ2B, BCAR1, BCAT1, BCL2, BCL6B, BDNF, BHLHA9, BOLL, BRF2, BSCL2, C16orf86, C17orf107, C1QL3, C1QTNF7, C1QTNF8, C1orf94, C2CD4D, CA10, CABIN1, CACNA1B, CACNA1E, CACNA2D1, CALCA, CAMSAP3, CASP4, CASR, CATSPERZ, CBFA2T3, CBLN2, CBLN4, CCDC166, CCDC8, CCDC85C, CD8A, CDH2, CDH3, CDH8, CDHR5, CDK2AP1, CDKN2A, CDX1, CDX2, CELF4, CELSR3, CERKL, CFAP276, CFAP92, CGB8, CHAD, CHL1, CHRM3, CHRNB1, CHRNB4, CIDEA, CILP2, CKLF, CKLF-CMTM1, CLDN11, CLDN3, CLDN7, CLEC11A, CLEC14A, CLIC3, CLU, CNGA3, CNTN1, CNTN4, COL11A1, COL18A1, COL24A1, COL6A3, COL9A2, COL9A3, COLEC11, COQ8A, CORO6, CPEB3, CRABP1, CRB3, CRIP2, CRIPTO, CRTC1, CRYAA, CRYBA2, CRYBG1, CSMD1, CSMD2, CTDSP1, CXCR4, CYB561, CYGB, CYP11B2, CYP1B1, CYP26B1, CYP27B1, DBX1, DBX2, DCHS2, DDIT4L, DENND1C, DENND2B, DIP2C, DLG4, DLGAP1, DLX1, DLX3, DLX4, DMRT2, DMRT3, DMRTA2, DNAAF3, DNASE1L2, DOK6, DOK7, DPP10, DPP6, DPYSL2, DRD4, DSC3, DSCAML1, DSP, DUSP4, DYNC2I2, EBF1, EDNRB, EGFL7, EGFR, EGR3, ELANE, ELAPOR1, ELAVL2, ELAVL4, EN1, ENKD1, EOMES, EP400, EPC1, EPHA5, EPHA7, EPHX3, ERBB4, ERVMER34-1, ESAM, ESR1, ESRP1, ESRP2, ESRRG, ESYT3, EVX1, EXOC3L2, EYA4, EZR, F2RL1, FAAP20, FAM13A, FAM162B, FAM181A, FAT4, FBN2, FERD3L, FEZF1, FEZF2, FGF12, FGF8, FGFR3, FGL1, FGR, FLI1, FLRT2, FLT1, FOSL2, FOXA2, FOXB2, FOXC2, FOXD3, FOXD4L1, FOXE1, FOXF1, FOXG1, FOXI2, FOXJ1, FOXL1, FOXP2, FRAS1, FRZB, FZD10, FZD2, GABRB2, GAD2, GAK, GALNT3, GALNT9, GALR1, GALR2, GATA3, GATA6, GATB, GBGT1, GCNT2, GDNF, GEMIN4, GFAP, GFI1, GFRA1, GGN, GHSR, GJB2, GJB6, GLDC, GLI2, GLI3, GMPPA, GNAL, GNG3, GPER1, GPNMB, GPR135, GPR25, GPR6, GPT, GPX7, GRB10, GREM1, GRIA2, GRIK1, GRIK4, GRM1, GSC, GSE1, GSX2, GUCY2D, H2BC10, H2BC3, H3C3, H3C6, H3C8, HAND1, HAND2, HAS2, HCK, HELZ2, HES2, HES3, HEY2, HHEX, HHIP, HIC1, HNF1B, HNRNPL, HOXA1, HOXA10, HOXA10-HOXA9, HOXA2, HOXA3, HOXA4, HOXA5, HOXA6, HOXA7, HOXA9, HOXB1, HOXB3, HOXB6, HOXC12, HOXC4, HOXC5, HOXC6, HOXD1, HOXD10, HOXD11, HOXD12, HOXD13, HOXD3, HOXD4, HOXD9, HPDL, HPSE2, HRAS, HS3ST1, HS3ST3B1, HSF4, HSPA2, HTR1A, HTRA3, ICAM1, ICAM5, IDO1, IFITM1, IFNL4, IGFALS, IL11RA, INS, INSRR, IQSEC1, IRX1, IRX2, IRX3, IRX5, ISYNA1, ITPKA, IZUMO1, JAG2, KANK2, KCNA3, KCNA4, KCNH2, KCNJ4, KCNN2, KCNQ5, KCTD1, KCTD8, KDM2A, KIAA1614, KIF25, KL, KLF12, KLHDC7B, KRT16, L1TD1, LBX1, LBX2, LGALS3BP, LHX5, LHX6, LHX8, LILRB2, LIN28A, LIN28B, LINGO2, LMO3, LMX1A, LMX1B, LRAT, LRATD1, LRBA, LRFN5, LRRC56, LRRN1, LSP1, LTBP4, LTK, LVRN, LYPD1, MAB21L2, MAB21L4, MAFB, MAFK, MAG, MAGI2, MAP1B, MATN4, MCF2L, MCHR1, MCTP2, MDFI, MECOM, MED16, MEGF10, MEGF8, MEIS1, MEOX2, METRNL, MGARP, MLLT3, MLNR, MLXIPL, MN1, MOB2, MOV10L1, MPPED2, MSC, MT1G, MT1H, MYO3A, MYOD1, MYRIP, NAAA, NAGS, NALF1, NBEA, NCAN, NDNF, NECTIN3, NEFM, NELL1, NETO1, NEUROD1, NEUROG1, NFAM1, NFE2L3, NHLH2, NHSL1, NKX2-2, NKX2-3, NKX2-5, NKX2-6, NKX2-8, NKX6-1, NKX6-2, NLGN1, NNAT, NOD2, NODAL, NOL3, NOL4, NOTO, NPM2, NPY, NR1H2, NR2E1, NR4A2, NR5A1, NR5A2, NRN1, NRXN1, NRXN3, NSD1, NSUN7, NT5C1A, NTRK1, NTRK2, OLIG3, ONECUT1, OSBPL2, OTP, OTX1, OTX2, P4HTM, PABPC3, PAQR9, PARVG, PAX1, PAX2, PAX3, PAX6, PAX8, PAX9, PCBP3, PCDH10, PCDH17, PCDH7, PCDH8, PCDHA1, PCDHA10, PCDHA12, PCDHA13, PCDHA2, PCDHA3, PCDHA5, PCDHA6, PCDHA7, PCDHA8, PCDHA9, PCDHB12, PCDHB13, PCDHB14, PCDHB15, PCDHB16, PCDHB3, PCDHB4, PCDHB6, PCDHB7, PCDHB8, PCDHGA1, PCDHGA10, PCDHGA11, PCDHGA12, PCDHGA2, PCDHGA3, PCDHGA5, PCDHGA6, PCDHGA7, PCDHGA8, PCDHGA9, PCDHGB1, PCDHGB2, PCDHGB3, PCDHGB4, PCDHGB5, PCDHGB6, PCDHGC3, PCDHGC4, PCSK1, PCSK9, PDCD1, PDE10A, PDE4D, PDK4, PDPN, PDX1, PDZRN4, PECR, PENK, PEPD, PER1, PERM1, PFN3, PGBD5, PHACTR3, PHOX2A, PHOX2B, PHRF1, PIEZO1, PIEZO2, PIGZ, PIH1D1, PIK3R1, PIP5KL1, PITX2, PKP1, PLA2G6, PLAAT3, PLCH2, PLD6, PLEC, PLEKHG5, PLIN4, PLK5, PLPP5, PMAIP1, PNMA2, PNMA8B, PNMT, PNPLA2, POR, POU3F3, POU4F3, PPP2R1B, PRAC1, PRAC2, PRAP1, PRDM12, PRDM13, PRDM14, PRDM8, PRDX2, PRKCZ, PROB1, PROM1, PRPH, PRR15, PRR18, PRSS3, PRTN3, PTGDR, PTGER1, PTGER3, PTGER4, PTGR3, PTK6, PTMA, PTPN3, PTPRN2, PTTG1IP, PYY, RAB26, RADIL, RALGDS, RALYL, RANGRF, RAP1GAP, RARRES1, RARRES2, RASA3, RASL10A, RASSF10, RAX, RBFOX3, RBM20, RBM46, RCCD1, REC8, REXO1, RGCC, RGL3, RGMA, RGPD8, RGS12, RGS3, RHPN2, RIPOR1, RND3, RNF112, RNF207, RNF212, RNF223, RNF44, ROBO2, RPL23, RPS24, RRAGA, RRBP1, RSPH6A, RTKN, RUNX3, SALL1, SATB1, SATB2, SCGB3A1, SCT, SCUBE2, SDK2, SEMA6D, SEPTIN10, SEPTIN9, SERPINH1, SFMBT2, SFRP2, SGPP2, SH2D3A, SHC3, SHE, SHISA2, SHISA3, SHISA6, SIGLEC11, SIM1, SIM2, SIX2, SIX3, SIX6, SKAP2, SKOR1, SKOR2, SLC12A8, SLC13A5, SLC16A11, SLC17A7, SLC19A1, SLC1A2, SLC34A3, SLC35D3, SLC39A4, SLC40A1, SLC6A19, SLC6A2, SLC6A5, SLC6A9, SLC7A10, SLFN12L, SLFN13, SLIT2, SLITRK3, SMOC2, SNAP25, SORCS3, SOWAHA, SOWAHC, SOX1, SOX10, SOX11, SOX17, SOX2, SOX6, SOX7, SP5, SP6, SP8, SP9, SPATA32, SPINT1, SPOCK2, SPON2, SPRY1, SRD5A2, SRL, SRMS, SSBP2, SSH3, ST8SIA1, ST8SIA4, ST8SIA5, STXBP2, SULT1A1, SV2C, SYNJ2, SYT1, SYT17, TAC1, TACC2, TACSTD2, TAL1, TBC1D16, TBC1D24, TBC1D9B, TBR1, TBX18, TBX20, TBX3, TBX4, TBX5, TBXT, TCEA3, TCF4, TCF7, TCF7L2, TDRD10, TEKT2, TENM3, TENT5A, TFAP2A, TFAP2B, TFAP2C, TFAP2E, TH, THBD, THTPA, TLX2, TMEFF2, TMEM102, TMEM169, TMEM176A, TMEM176B, TMEM184A, TMEM190, TMEM204, TMEM26, TMPRSS2, TNFRSF12A, TNFSF11, TNIK, TNK2, TNNI2, TOLLIP, TOR4A, TOX, TOX2, TPBG, TPCN1, TPPP3, TPRG1, TPSD1, TRABD, TRADD, TRH, TRHDE, TRIM2, TRPC4, TRPS1, TSHZ2, TSSK6, TTLL10, TUBB2B, TWIST1, UAP1L1, UBB, UCN, UCP2, UGT8, UNC5D, VMO1, VSIG2, VSX1, VWC2, WDR72, WDR97, WFDC2, WFIKKN1, WNK4, WNT10A, WNT10B, WNT11, WNT3, WNT5B, WNT6, WT1, XKR4, XXYLT1, YPEL3, ZAR1, ZBTB18, ZFAND2A, ZFHX4, ZFP64, ZFPM2, ZFYVE28, ZIC1, ZIC4, ZIC5, ZMIZ1, ZNF217, ZNF302, ZNF574, ZSCAN10
Column: 40478_2025_2173_MOESM9_ESM.xlsx-Supplementary_Table_3a-Unnamed_3

Paper: PMC12821819 (part 1 of 6)
